Gene lists read by software from the paper's tables and supplementary files (Rummagene). Names were converted to human gene symbols, whatever the organism studied; row order is not kept.

Genes (24): ALDH2, AMACR, ARHGAP28, ECM2, EGR2, GALNT12, GPAM, HSD11B1, HSD3B7, IER2, IER3, KCND3, LRRN4CL, MAP2K6, MT2A, PDK4, PSG1, S100A4, SAT1, SFRP4, SLC16A9, SLC19A2, SOCS3, THBD
Column: fgene-15-1342205.nxml-TABLE_2-Unnamed_0

Genes (83): ABCA9, ABLIM3, ADAMTS10, ADAMTS14, AIF1L, ALDH2, AMACR, ANGPTL5, AQP7, ARHGAP28, ARID5A, ARVCF, BRINP1, CCDC13, CEMIP, CERS1, CNNM3, COBLL1, COL21A1, DNAH5, DNAJC6, DPM3, DPP4, DRAM1, ECM2, EGR2, ELAPOR2, FAM167B, FBXO32, FRRS1L, GALNT12, GNA14, GPAM, HDAC9, HSD11B1, HSD3B7, IER2, IER3, IL1A, INSYN2A, ITGB5, KCND3, KCNJ12, KCNJ9, KLF2, KLF4, LRRIQ1, LRRN4CL, LSMEM1, MAFF, MAP2K6, MMP3, MPP4, MRC2, MT2A, NAV2, NTN1, NUAK2, OVCH1, PDK4, PLAAT4, PNCK, PRR5, PSG1, RAPH1, RASGRP2, RHPN1, S100A4, SAT1, SERPINB7, SFRP4, SLC16A9, SLC19A2, SLIT3, SOCS3, TCEA1, TGFBR1, TGM5, THBD, TNFAIP2, TTC9, XAF1, ZMAT1
Column: Table2.XLSX-Sheet1-Unnamed_1

Genes (85): ABCA9, ABLIM3, ADAMTS10, ADAMTS14, AIF1L, ALDH2, AMACR, ANGPTL5, AQP7, ARHGAP28, ARID5A, ARVCF, BRINP1, CCDC13, CEMIP, CERS1, CNNM3, COBLL1, COL21A1, DNAH5, DNAJC6, DPM3, DPP4, DRAM1, ECM2, EGR2, ELAPOR2, FAM167B, FBXO32, FRRS1L, GALNT12, GNA14, GPAM, HDAC9, HSD11B1, HSD3B7, IER2, IER3, IL1A, INSYN2A, ITGB5, KCND3, KCNJ12, KCNJ9, KLF2, KLF4, LRRIQ1, LRRN4CL, LSMEM1, MACF1, MAFF, MAP2K6, MMP3, MPP4, MRC2, MT2A, NAV2, NTN1, NUAK2, OVCH1, PDK4, PLAAT4, PNCK, PRR5, PSG1, RAPH1, RASGRP2, RASL10B, RHPN1, S100A4, SAT1, SERPINB7, SFRP4, SLC16A9, SLC19A2, SLIT3, SOCS3, TCEA1, TGFBR1, TGM5, THBD, TNFAIP2, TTC9, XAF1, ZMAT1
Column: Table2.XLSX-Sheet1-Unnamed_2

Genes (646): ABCA1, ABCD2, ACACB, ACKR4, ACSL1, ACSL3, ACTA2, ACTB, ACTN1, ACTN4, ACVR1B, ADAM33, ADAMTS1, ADAMTSL1, ADRA2A, AFAP1L1, AHNAK, AHNAK2, AHR, AJUBA, AK1, AKAP13, AKNA, ALDH18A1, ALDH1L1, ALDH2, ALOX15B, AMACR, AMOT, AMOTL1, AMPD3, ANGPTL1, ANK1, ANLN, ANTXR2, AOC2, AOX1, AP1AR, APCDD1, APOL2, AREG, ARF6, ARG2, ARHGAP20, ARHGAP28, ARHGAP29, ARHGEF10, ARHGEF19, ARHGEF3, ARMC9, ARNT2, ASB2, ASPM, ATF3, ATF4, ATP1A1, ATP1B1, ATP6V0B, ATP6V1H, ATP8B1, AUP1, AUTS2, AXL, BCL2L11, BEST1, BMP2K, BTG1, C12orf75, C14orf132, C1QTNF2, C1orf122, C1orf198, C5orf34, C8orf34, CACNB4, CALCOCO2, CALD1, CALM2, CAMK1D, CAPN5, CARHSP1, CARMIL3, CAT, CAVIN1, CAVIN2, CBX5, CBX6, CCDC69, CCL2, CCN3, CCN5, CCNG2, CCNO, CCPG1, CD1D, CD200, CD248, CD59, CD70, CDC25B, CDH11, CDH6, CDK2AP1, CEBPA, CENPF, CERS6, CFLAR, CHI3L1, CHKA, CHRNA3, CHST1, CHST3, CHST7, CIT, CLCN5, CLIC3, CLIC5, CMKLR2, CNKSR2, CNN1, CNNM2, CNTFR, COL18A1, COL1A1, COL3A1, COL4A3, COLEC12, COLGALT2, CPA4, CPED1, CPM, CPSF4, CRABP2, CREB3L1, CRISPLD2, CSNK2A2, CSRP2, CTH, CTNND1, CTSO, CXCL12, DAPK1, DCLK1, DCLK2, DCXR, DDIT3, DDIT4, DDIT4L, DERL2, DHRS2, DHX36, DIO2, DNAH7, DNAJB9, DNAJC1, DNASE2, DOCK1, DPYD, DRC11, DUSP15, DUSP23, ECI1, ECM2, EFEMP1, EFHD1, EGR1, EGR2, EHBP1, EHD3, EIF1, EIF1B, EIF4EBP3, EMC3, EML4, EMP3, EPB41L2, EPG5, ERBB4, ERRFI1, ESM1, ESRRA, EVA1C, EXPH5, FADS1, FAM114A1, FAM13A, FAM13C, FAM180A, FAM53B, FAT2, FBN1, FBXO22, FBXO42, FGD4, FGFR1OP2, FHL2, FILIP1L, FKBP4, FKBP5, FLNA, FLNB, FMO1, FNDC5, FOXN3, FOXO1, FOXO3, FRMD5, FRMD6, FST, FUCA1, FZD4, FZD5, G0S2, GABARAPL1, GALM, GALNT10, GALNT12, GALNT5, GATAD1, GBP1, GBP2, GBP3, GBP4, GCC1, GCLC, GCNT1, GDF15, GJA1, GJB2, GJD3, GLIPR1, GLRX, GLUL, GNAI2, GNG12, GNG2, GPAM, GPRC5B, GPRC5C, GRAMD2B, GRB10, GREB1L, GSR, GTF2E2, H1-5, H2AC13, HCN2, HECW2, HERPUD1, HES7, HEXA, HIF1A, HIPK2, HMGB2, HR, HS3ST1, HS3ST2, HSD11B1, HSD3B7, HSF1, HSPA12B, HSPA13, HSPA4L, HSPA5, HTR2B, HYOU1, IDH1, IER2, IER3, IER5L, IFIT1, IFIT3, IFITM1, IFNGR1, IFRD1, IL17RA, IL33R, IL6, INPP5D, INSR, IQGAP3, IRAK3, IRF2BP2, IRS1, IRS2, ISLR, ITGA6, ITGB8, ITPKC, ITPR1, JADE1, JAG1, JMY, JUNB, KCMF1, KCND3, KCNK15, KDELR3, KIAA0408, KIAA1217, KIT, KLF15, KLHL13, KLHL42, KRT222, LAMA2, LAMB1, LAPTM4B, LASP1, LDB2, LGALS9, LGI3, LIF, LIMA1, LIN7A, LMNA, LMO4, LMOD1, LNPK, LOXL1, LRRC32, LRRN4CL, LRRTM2, LSP1, LTAP1, LTBP1, LUZP1, MACIR, MAGED1, MALL, MAN1A1, MAN1C1, MANF, MAOA, MAP2K6, MAP3K5, MAPK4, MCTP1, MCUB, ME1, ME3, MERTK, MEST, METTL23, MGARP, MGLL, MID1IP1, MIDN, MKI67, MKNK2, MLXIPL, MMP11, MMP15, MRGPRF, MSN, MT1E, MT1G, MT1X, MT2A, MTHFD2, MTMR4, MVP, MXRA5, MYCL, MYL6, MYO1B, MYO5B, NALF2, NAMPT, NAV1, NCOA7, NECAB2, NEO1, NGFR, NHSL2, NID1, NMT2, NNMT, NPAS2, NR4A1, NRP2, NT5E, NUCKS1, NUDT16, NUDT3, NYNRIN, OAS3, ODC1, OLFML1, OLFML2A, ORMDL1, OSBPL3, OSBPL6, OSBPL8, OSER1, OSGIN1, OSGIN2, P4HA2, PALMD, PAMR1, PARP6, PARP9, PCDH1, PCDHAC2, PDE1C, PDE3B, PDE5A, PDGFRL, PDK4, PDLIM1, PDLIM7, PDP1, PDZD2, PECR, PER1, PGD, PHC2, PHKA1, PHLDA1, PIEZO2, PIK3R1, PKM, PLA2G12A, PLAT, PLAU, PLCD4, PLEKHA6, PLEKHG4, PLIN2, PLIN3, PLK2, PLS3, PLSCR4, PLXNC1, PNMA2, PNPLA8, POLR1D, POR, PPIL6, PPL, PPM1B, PPM1L, PRDX6, PRKAR2B, PRRG4, PRRX1, PRSS12, PRSS23, PSAP, PSG1, PSG5, PSG6, PSMA6, PTEN, PTGES, PTGIS, PTPRG, PXN, QSOX1, RAB11FIP3, RARB, RARRES1, RASSF2, RASSF4, RBPJ, RECK, RETREG2, RGL1, RGS2, RGS4, RHOB, RHOJ, RIN2, RIPK2, RNF150, RNF152, RRAGD, RRM2, RTKN2, S100A10, S100A4, S100P, SAMD12, SAMD9L, SAMHD1, SASH1, SAT1, SCN2A, SCN8A, SCPEP1, SEC31A, SECTM1, SEL1L, SEMA3D, SEPTIN2, SERAC1, SERPINA3, SERPINE2, SESN1, SFRP4, SGCG, SGK1, SGMS2, SH2D4A, SH3PXD2B, SH3TC1, SIAH2, SIPA1L2, SLC16A6, SLC16A9, SLC19A2, SLC22A15, SLC24A2, SLC25A18, SLC25A33, SLC25A38, SLC2A13, SLC30A2, SLC33A1, SLC39A10, SLC3A2, SLC43A2, SLC44A1, SLC44A2, SLC4A4, SLC4A7, SLC6A12, SLC6A8, SLC9A2, SLC9A7, SMAD3, SMC5, SMIM3, SMIM43, SMURF2, SNAI2, SOCS3, SOCS5, SORBS1, SOX4, SPATA13, SPTAN1, SPTBN4, SRPX, SRSF2, SRXN1, SSH2, STAT1, STEAP4, STIM1, STING1, STK24, STK32A, STMN1, SULF1, SUN2, SUSD4, SWAP70, SYNJ2, TAGLN, TAP1, TATDN3, TBC1D2, TBX15, TBX2, TDP2, TENT5A, TEX264, TGM2, THBD, THBS2, THSD1, THY1, TIPE3, TLE1, TM7SF3, TMED5, TMEM131L, TMEM140, TMEM169, TMEM200A, TMEM255A, TMEM268, TMEM38B, TMSB4X, TMX4, TNFRSF10B, TNFRSF11B, TNFRSF12A, TNXB, TOP2A, TOR3A, TP53TG3D, TPRA1, TPX2, TRIB3, TRIOBP, TRPM4, TRPV2, TSC22D1, TSC22D3, TSC22D4, TSKU, TSPYL2, TST, TTC17, TUBA1A, TUBA1B, TUBB, TUBB3, TUBB4B, TUBB6, TXNDC12, TXNRD1, TYSND1, UACA, UBE2H, UBE2QL1, UNC119, UST, UTRN, VAMP2, VCAM1, VCL, VOPP1, VPS37A, WAC, WASF3, WDFY1, WIPI1, WNT2, YPEL2, ZBTB16, ZBTB7C, ZDHHC1, ZFAND5, ZFHX4, ZFP36, ZNF22, ZNF365, ZNF433, ZNF436, ZNF442, ZNF627, ZNF844, ZRANB1
Column: Table1.XLSX-Sheet1-Unnamed_1

Genes (654): ABCA1, ABCD2, ACACB, ACKR4, ACSL1, ACSL3, ACTA2, ACTB, ACTN1, ACTN4, ACVR1B, ADAM33, ADAMTS1, ADAMTSL1, ADRA2A, AFAP1L1, AHNAK, AHNAK2, AHR, AJUBA, AK1, AKAP13, AKNA, ALDH18A1, ALDH1L1, ALDH2, ALOX15B, AMACR, AMOT, AMOTL1, AMPD3, ANGPTL1, ANK1, ANLN, ANTXR2, AOC2, AOX1, AP1AR, APCDD1, APOL2, AREG, ARF6, ARG2, ARHGAP20, ARHGAP28, ARHGAP29, ARHGEF10, ARHGEF19, ARHGEF3, ARMC9, ARNT2, ASB2, ASPM, ATF3, ATF4, ATP1A1, ATP1B1, ATP6V0B, ATP6V1H, ATP8B1, AUP1, AUTS2, AXL, BCL2L11, BEST1, BMP2K, BTG1, C12orf75, C14orf132, C1QTNF2, C1orf122, C1orf198, C5orf34, C8orf34, CACNB4, CALCOCO2, CALD1, CALM2, CAMK1D, CAPN5, CARHSP1, CARMIL3, CAT, CAVIN1, CAVIN2, CBX5, CBX6, CCDC69, CCL2, CCN5, CCNG2, CCNO, CCPG1, CD1D, CD200, CD248, CD59, CD70, CDC25B, CDH11, CDH6, CDK2AP1, CEBPA, CENPF, CERS6, CFLAR, CHI3L1, CHKA, CHRNA3, CHST1, CHST3, CHST7, CIT, CLCN5, CLIC3, CLIC5, CMKLR2, CNKSR2, CNN1, CNNM2, CNTFR, COL18A1, COL1A1, COL3A1, COL4A3, COLEC12, COLGALT2, CPA4, CPED1, CPM, CPSF4, CRABP2, CREB3L1, CRISPLD2, CSNK2A2, CSRP2, CTH, CTNND1, CTSO, CXCL12, DAPK1, DCLK1, DCLK2, DCXR, DDIT3, DDIT4, DDIT4L, DERL2, DHRS2, DHX36, DIO2, DNAH7, DNAJB9, DNAJC1, DNASE2, DOCK1, DPYD, DRC11, DUSP15, DUSP23, ECI1, ECM2, EFEMP1, EFHD1, EGR1, EGR2, EHBP1, EHD3, EIF1, EIF1B, EIF4EBP3, EMC3, EML4, EMP3, EPB41L2, EPG5, ERBB4, ERRFI1, ESM1, ESRRA, EVA1C, EXPH5, FADS1, FAM114A1, FAM13A, FAM13C, FAM180A, FAM53B, FAT2, FBN1, FBXO22, FBXO42, FCGBP, FGD4, FGFR1OP2, FHL2, FILIP1L, FKBP4, FKBP5, FLNA, FLNB, FMO1, FNDC5, FOXN3, FOXO1, FOXO3, FRMD5, FRMD6, FST, FUCA1, FZD4, FZD5, G0S2, GABARAPL1, GALM, GALNT10, GALNT12, GALNT5, GATAD1, GBP1, GBP2, GBP3, GBP4, GCC1, GCLC, GCNT1, GDF15, GJA1, GJB2, GJD3, GLIPR1, GLRX, GLUL, GNAI2, GNG12, GNG2, GPAM, GPRC5B, GPRC5C, GRAMD2B, GRB10, GREB1L, GSR, GTF2E2, H1-5, H2AC13, H2AC14, H3C2, H3C8, HCN2, HECW2, HERPUD1, HES7, HEXA, HIF1A, HIPK2, HMGB2, HR, HS3ST1, HS3ST2, HSD11B1, HSD3B7, HSF1, HSPA12B, HSPA13, HSPA4L, HSPA5, HTR2B, HYOU1, IDH1, IER2, IER3, IER5L, IFIT1, IFIT3, IFITM1, IFNGR1, IFRD1, IL17RA, IL33R, IL6, INPP5D, INSR, IQGAP3, IRAK3, IRF2BP2, IRS1, IRS2, ISLR, ITGA6, ITGB8, ITPKC, ITPR1, JADE1, JAG1, JMY, JUNB, KCMF1, KCND3, KCNK15, KDELR3, KIAA0408, KIAA1217, KIT, KLF15, KLHL13, KLHL42, KRT222, LAMA2, LAMB1, LAPTM4B, LASP1, LDB2, LGALS9, LGI3, LIF, LIMA1, LIN7A, LMNA, LMO4, LMOD1, LNPK, LOXL1, LRRC32, LRRN4CL, LRRTM2, LSP1, LTAP1, LTBP1, LUZP1, MACIR, MAGED1, MALL, MAN1A1, MAN1C1, MANF, MAOA, MAP2K6, MAP3K5, MAPK4, MARCKS, MCTP1, MCUB, ME1, ME3, MERTK, MEST, METTL23, MGARP, MGLL, MID1IP1, MIDN, MKI67, MKNK2, MLXIPL, MMP11, MMP15, MRGPRF, MSN, MT-CO1, MT-CO2, MT-CO3, MT-CYB, MT1E, MT1G, MT1X, MT2A, MTHFD2, MTMR4, MVP, MXRA5, MYCL, MYL6, MYO1B, MYO5B, NALF2, NAMPT, NAV1, NCOA7, NECAB2, NEFL, NEO1, NGFR, NHSL2, NID1, NMT2, NNMT, NPAS2, NR4A1, NRP2, NT5E, NUCKS1, NUDT16, NUDT3, NYNRIN, OAS3, ODC1, OLFML1, OLFML2A, ORMDL1, OSBPL3, OSBPL6, OSBPL8, OSER1, OSGIN1, OSGIN2, P4HA2, PALMD, PAMR1, PARP6, PARP9, PCDH1, PCDHAC2, PDE1C, PDE3B, PDE5A, PDGFRL, PDK4, PDLIM1, PDLIM7, PDP1, PDZD2, PECR, PER1, PGD, PHC2, PHKA1, PHLDA1, PIEZO2, PIK3R1, PKM, PLA2G12A, PLAT, PLAU, PLCD4, PLEKHA6, PLEKHG4, PLIN2, PLIN3, PLK2, PLS3, PLSCR4, PLXNC1, PNMA2, PNPLA8, POLR1D, POR, PPIL6, PPL, PPM1B, PPM1L, PRDX6, PRKAR2B, PRRG4, PRRX1, PRSS12, PRSS23, PSAP, PSG1, PSG5, PSG6, PSMA6, PTEN, PTGES, PTGIS, PTPRG, PXN, QSOX1, RAB11FIP3, RARB, RARRES1, RASSF2, RASSF4, RBPJ, RECK, RETREG2, RGL1, RGS2, RGS4, RHOB, RHOJ, RIN2, RIPK2, RNF150, RNF152, RRAGD, RRM2, RTKN2, S100A10, S100A4, S100P, SAMD12, SAMD9L, SAMHD1, SASH1, SAT1, SCN2A, SCN8A, SCPEP1, SEC31A, SECTM1, SEL1L, SEMA3D, SERAC1, SERPINA3, SERPINE2, SESN1, SFRP4, SGCG, SGK1, SGMS2, SH2D4A, SH3PXD2B, SH3TC1, SIAH2, SIPA1L2, SLC16A6, SLC16A9, SLC19A2, SLC22A15, SLC24A2, SLC25A18, SLC25A33, SLC25A38, SLC2A13, SLC30A2, SLC33A1, SLC39A10, SLC3A2, SLC43A2, SLC44A1, SLC44A2, SLC4A4, SLC4A7, SLC6A12, SLC6A8, SLC9A2, SLC9A7, SMAD3, SMC5, SMIM3, SMIM43, SMURF2, SNAI2, SOCS3, SOCS5, SORBS1, SOX4, SPATA13, SPTAN1, SPTBN4, SRPX, SRSF2, SRXN1, SSH2, STAT1, STEAP4, STIM1, STING1, STK24, STK32A, STMN1, SULF1, SUN2, SUSD4, SWAP70, SYNJ2, TAGLN, TAP1, TATDN3, TBC1D2, TBX15, TBX2, TDP2, TENT5A, TEX264, TGM2, THBD, THBS2, THSD1, THY1, TIPE3, TLE1, TM7SF3, TMED5, TMEM131L, TMEM140, TMEM169, TMEM200A, TMEM255A, TMEM268, TMEM38B, TMSB4X, TMX4, TNFRSF10B, TNFRSF11B, TNFRSF12A, TNXB, TOP2A, TOR3A, TP53TG3D, TPRA1, TPX2, TRIB3, TRIOBP, TRPM4, TRPV2, TSC22D1, TSC22D3, TSC22D4, TSKU, TSPYL2, TST, TTC17, TUBA1A, TUBA1B, TUBB, TUBB3, TUBB4B, TUBB6, TXNDC12, TXNRD1, TYSND1, UACA, UBE2H, UBE2QL1, UNC119, UST, UTRN, VAMP2, VCAM1, VCL, VOPP1, VPS37A, WAC, WASF3, WDFY1, WIPI1, WNT2, YPEL2, ZBTB16, ZBTB7C, ZDHHC1, ZFAND5, ZFHX4, ZFP36, ZNF22, ZNF365, ZNF433, ZNF436, ZNF442, ZNF627, ZNF844, ZRANB1
Column: Table1.XLSX-Sheet1-Unnamed_2

Paper: PMC11445072
